Paper: PMC13528931
Gene lists read by software from the paper's tables and supplementary files (Rummagene). Names were converted to human gene symbols, whatever the organism studied; row order is not kept.

Column: jci-136-201325-s009.xlsx-Fig_2K-Unnamed_1
Genes (5): CCR7 CCR3 CCR5 CXCR3 CCR2

Column: jci-136-201325-s009.xlsx-Fig_4E-Unnamed_2
Genes (10): LPCAT3 STAT4 PCSK7 MAPK1 FASN PKM LPA STAT3 INSIG2 CD36

Column: jci-136-201325-s009.xlsx-Supp_Fig_8A-Unnamed_1
Genes (6): PRKCA MAP2K3 PIK3R2 LCK LAT CRKL
